Paper: PMC8521441
Gene lists read by software from the paper's tables and supplementary files (Rummagene). Names were converted to human gene symbols, whatever the organism studied; row order is not kept.

Column: jir-14-5227.nxml--Primer
Caption: and SYBR® Green Real-Time PCR Master Mix (Roche, Germany). The primers are listed in **Table 1**  Primers of Genes Used in PCR AnalysisiNOSTNF-αCD16CD86Arg-1IL-4CD204CD206GAPDH
Genes (5): CD86, GAPDH, IL4, MRC1, MSR1
